Paper: PMC8884903 (part 2 of 3)
Gene lists read by software from the paper's tables and supplementary files (Rummagene). Names were converted to human gene symbols, whatever the organism studied; row order is not kept.

Column: jci-132-149473-s122.xlsx-2593_gene_list-Unnamed_1
Caption: Supplemental table 1
Genes (2056): A2M, AADAC, AAGAB, AASS, ABCA5, ABCB6, ABCC1, ABCC3, ABCD2, ABCD4, ABCG2, ABHD4, ABRA, ACACA, ACADM, ACAT1, ACBD5, ACBD7, ACER3, ACLY, ACO2, ACOD1, ACOT9, ACRBP, ACTA2, ACTR1A, ACTRT2, ACVR1, ACVR2B, ACVRL1, ACY1, ADAM12, ADAM23, ADAM30, ADAMTS13, ADAMTSL3, ADAT3, ADCK2, ADCY3, ADCY5, ADCY7, ADGRF4, ADGRV1, ADH1A, ADH7, ADHFE1, ADIG, ADIPOR2, ADK, ADORA1, ADRA2C, ADSS2, AFAP1, AFAP1L2, AGA, AGBL3, AGTRAP, AIP, AJAP1, AK7, AKAP3, AKAP8L, AKR1D1, AKT1S1, ALDH1A3, ALDH1L2, ALDH2, ALDH3B1, ALDH5A1, ALDH7A1, ALDH9A1, ALDOC, ALKAL1, ALMS1, ALPK3, AMIGO2, AMIGO3, AMN, AMOTL1, AMZ1, ANAPC7, ANK2, ANKDD1B, ANKLE2, ANKRD35, ANKRD42, ANKRD55, ANKRD61, ANKS4B, ANP32A, ANPEP, ANTXR1, ANXA11, ANXA3, ANXA4, ANXA5, ANXA6, AP2M1, AP3B1, AP3S2, AP4S1, APBB2, APCDD1, APCS, APEX1, APLN, APOA1, APOBEC1, APOF, APOOL, APP, APPL1, ARF1, ARF3, ARF6, ARFGAP1, ARHGAP23, ARHGAP25, ARHGAP26, ARHGAP35, ARHGEF10, ARHGEF11, ARHGEF4, ARK2C, ARL2BP, ARL6IP6, ARMC8, ARR3, ARRB1, ARRDC1, ARV1, ASAP3, ASB13, ASF1B, ASGR1, ASNSD1, ASTN2, ASXL3, ATAD5, ATAT1, ATF3, ATF7IP2, ATG10, ATG5, ATG7, ATL2, ATP10B, ATP11B, ATP13A3, ATP1A1, ATP2B3, ATP5F1D, ATP6V0E2, ATP6V1B1, ATP6V1G3, ATP8A1, ATP8B1, ATPAF2, ATRN, ATRNL1, AURKB, AVPR2, AXL, AZI2, B4GALT1, B4GALT5, BAG1, BAG5, BAG6, BAIAP3, BBC3, BBS9, BCKDK, BCL11B, BCL6, BCO1, BDH1, BDKRB2, BEST2, BFAR, BHLHA9, BHLHE40, BICC1, BLM, BMP1, BMPR2, BPHL, BPIFA3, BPIFB6, BRCA1, BRD1, BRD7, BRI3BP, BRMS1L, BRSK1, BSG, BSPRY, BST1, BSX, BTBD17, BTBD8, BTD, BTG3, BTG4, BTN2A2, BTNL2, BZW1, C1QL1, C1QTNF4, C1RL, C4B, C8A, CABP5, CACNA1H, CACNA2D2, CACNG7, CADM3, CALCR, CAMK2G, CAMLG, CAMSAP1, CAP2, CAPG, CAPN10, CAPN12, CAPN9, CAPRIN2, CARD14, CARD9, CARS1, CASP2, CASP7, CASR, CAVIN1, CBARP, CBLN3, CBX4, CBX5, CC2D1A, CC2D2A, CCDC117, CCDC126, CCDC14, CCDC141, CCDC142, CCDC148, CCDC149, CCDC154, CCDC160, CCDC163, CCDC28A, CCDC3, CCDC32, CCDC39, CCDC40, CCDC50, CCDC60, CCDC62, CCDC77, CCDC78, CCDC85A, CCDC88A, CCDC88C, CCDC91, CCKBR, CCL2, CCL22, CCL25, CCL7, CCNB1IP1, CCNB3, CCR2, CCRL2, CCZ1, CD151, CD28, CD2BP2, CD300LD, CD302, CD33, CD38, CD3E, CD52, CD5L, CD6, CD70, CD93, CDAN1, CDC37, CDC42BPG, CDC50A, CDCA7, CDH1, CDH24, CDH26, CDH3, CDH5, CDH6, CDK13, CDKL2, CDKL4, CDKN2C, CDKN2D, CDNF, CDRT4, CDX2, CDYL, CEACAM16, CEBPB, CEBPG, CELF1, CENATAC, CEP70, CEP72, CFAP184, CGREF1, CHAF1B, CHAT, CHD3, CHD5, CHD6, CHD7, CHD9, CHERP, CHMP4C, CHPT1, CHRM5, CHRNA1, CHRNA6, CHRNB1, CHRNG, CHST4, CHSY1, CHTF18, CHTF8, CIB3, CIDEC, CILK1, CILP, CIMAP1B, CIRBP, CIT, CKB, CLASP2, CLCC1, CLCN5, CLDN17, CLDN18, CLDN2, CLDN23, CLDN3, CLDN5, CLDN6, CLEC11A, CLEC4E, CLGN, CLIC3, CLIC6, CLIP1, CLIP4, CLRN1, CLRN2, CLTB, CMIP, CNGA2, CNGB1, CNGB3, CNIH2, CNNM2, CNPY3, CNTROB, COL17A1, COL18A1, COL20A1, COL22A1, COL4A2, COL4A5, COL4A6, COL6A3, COPS8, CORIN, COX4I1, COX6B2, COX7A2, CPA1, CPA6, CPAP, CPB1, CPEB3, CPLX2, CPLX3, CPLX4, CPNE1, CPNE4, CPNE7, CPNE8, CPOX, CPT1C, CRACR2A, CREBL2, CREG2, CRHBP, CRHR2, CRIPTO, CRISPLD2, CRLF3, CRMP1, CRTAC1, CRY1, CRY2, CRYAB, CRYBB2, CSF2RA, CSF2RB, CSHL1, CSMD1, CSNK1D, CSNK1G3, CST3, CST6, CTH, CTNNA1, CTNNA3, CTNS, CTRL, CTSA, CTSK, CTSL, CTU2, CTXN2, CUL3, CUL5, CUL9, CUZD1, CX3CL1, CXCL3, CXXC5, CYB561, CYFIP1, CYFIP2, CYLC1, CYP19A1, CYP1A1, CYP24A1, D2HGDH, DAGLB, DAND5, DCAF4, DCAF5, DCTN3, DCUN1D3, DCUN1D5, DDAH1, DDX25, DEFB128, DEFB130A, DEGS1, DEGS2, DENND3, DENND4A, DENND4C, DENND5B, DET1, DGAT1, DGKZ, DHCR7, DHDH, DHRS4, DHTKD1, DIDO1, DIO3, DIPK1B, DLAT, DLEC1, DLX3, DMAC2L, DMBX1, DMGDH, DMP1, DMRT3, DMRTB1, DNAAF19, DNAI3, DNAI7, DNAJB2, DNAJC12, DNAJC19, DNAJC2, DNAJC6, DNASE1L2, DNASE1L3, DNER, DOCK11, DOCK6, DOCK9, DPM3, DPPA2, DPT, DRC4, DRC7, DRD3, DRD4, DSC1, DSC3, DSE, DTL, DTX1, DTX2, DUOXA2, DUSP22, DUSP26, DUSP29, DVL1, DYNC2H1, E2F5, E2F7, EARS2, EBI3, EBPL, ECHDC2, EDN1, EDN3, EDNRB, EEF1AKMT1, EEF1AKMT2, EFEMP2, EFHC2, EFNA4, EFR3B, EGLN2, EHBP1L1, EHD2, EIF2A, EIF3E, EIF3L, EIF4B, EIF4E, EIF4E1B, EIF4EBP1, EIF4G3, ELF4, ELK1, ELL2, EMID1, EML1, EML2, EMP1, EMP3, ENAM, ENC1, ENOX2, ENTPD5, ENTR1, ENTREP3, EPHX1, EPHX3, EPN1, EPN3, EPS8L1, EPX, EPYC, ERAL1, ERBB4, ERCC1, ERCC2, ERCC5, ERG, ERGIC2, ERI2, ERP27, ERV3-1, ESR2, ESYT1, ETNK1, ETV1, EVC, EVI5L, EXOC4, EXT1, EYA4, F10, F2, F2RL1, F3, F5, FAAH, FABP7, FABP9, FADD, FADS1, FADS6, FAIM2, FAM110B, FAM149A, FAM163A, FAM170B, FAM171A2, FAM185A, FAM186B, FAM20C, FAM24A, FAM3A, FAM3D, FAM53C, FAM78B, FAM89B, FANCL, FAP, FARP1, FAT1, FBLN1, FBLN7, FBN2, FBP1, FBXL22, FBXL4, FBXO2, FBXW8, FCGR2B, FCMR, FCRL5, FDX1, FDX2, FDXACB1, FEV, FFAR1, FFAR2, FGF6, FGFBP3, FGL1, FGL2, FGR, FHL1, FIGLA, FIP1L1, FIZ1, FLAD1, FLNB, FLOT1, FLOT2, FLRT2, FLRT3, FLT1, FLT4, FMN2, FMNL3, FMO1, FMR1NB, FNDC1, FNIP1, FOLR2, FOXA3, FOXB1, FOXE1, FOXH1, FOXP1, FOXP3, FOXP4, FPGT, FRK, FRMD3, FRMD5, FRMD7, FRMD8, FRRS1, FRY, FRZB, FSCN2, FSTL3, FXR1, FYRD1, FZD5, FZD6, G6PC3, GABARAPL2, GABRD, GABRR1, GABRR2, GALNS, GALNT1, GALNT4, GALNT6, GARIN1A, GAS6, GATA6, GATAD2B, GBP5, GDAP1, GDF15, GGNBP2, GHR, GHSR, GIGYF1, GIT1, GK2, GKN2, GLB1L, GLCCI1, GLDC, GLDN, GLIS1, GLOD4, GLRX, GLT1D1, GLTP, GLTPD2, GLYAT, GMDS, GMEB1, GMFG, GMPPA, GMPR2, GNB1, GNB3, GNPDA2, GNS, GOLIM4, GOLPH3, GOLT1B, GORASP2, GPAA1, GPATCH2, GPATCH4, GPC1, GPC2, GPC6, GPHA2, GPM6B, GPR107, GPR137B, GPR142, GPR15, GPR151, GPR160, GPR39, GPR63, GPR82, GPR84, GPR87, GRAMD1C, GREM2, GRIK3, GRIN2C, GRIN2D, GRK4, GRM2, GRM5, GRTP1, GRWD1, GSK3B, GSPT1, GSTA3, GSTM3, GSTO1, GSTT2, GSTZ1, GTF3C5, GTPBP2, GTSF1, GUCA2A, GUCY1A1, GULP1, GUSB, GYG1, GYS1, H1-1, H2AC25, H2AZ2, H3C3, HACL1, HACL2, HADH, HAPLN1, HAPLN4, HAT1, HAUS2, HBS1L, HCLS1, HCRT, HDAC11, HDDC3, HDHD2, HEBP2, HELQ, HELT, HEMGN, HEPACAM, HEPACAM2, HERPUD1, HGD, HGF, HHIP, HIC2, HIRA, HLX, HMBOX1, HMGN3, HMGXB4, HNRNPL, HOXA3, HOXA4, HOXB1, HOXC5, HOXC6, HOXC9, HOXD8, HOXD9, HPN, HRC, HSBP1, HSF5, HSPB7, HSPBP1, HTATIP2, HTR1B, HTR3A, HTRA2, HYAL4, ICA1, ICA1L, ICAM5, IDH3G, IDUA, IER3, IFFO1, IFNGR2, IFT46, IGDCC3, IGF1R, IGFBPL1, IGFN1, IGSF21, IGSF3, IGSF8, IL10RB, IL17A, IL17RA, IL22, IL2RA, IL2RB, IMPACT, INPPL1, INSR, INTS11, INTS12, INTS5, INTS7, IPO13, IPO4, IPO7, IQCJ, IREB2, ISLR, ITFG1, ITGA3, ITGA5, ITGB1BP2, ITIH1, ITIH5, ITM2B, ITPKB, ITPRIPL1, IZUMO1, IZUMO1R, JAG2, JAM3, JKAMP, JMJD4, JOSD2, JRK, KANSL1, KAT2A, KATNAL2, KBTBD13, KBTBD7, KCNA10, KCNA3, KCNE4, KCNG3, KCNH6, KCNIP1, KCNJ16, KCNJ6, KCNJ9, KCNK10, KCNK4, KCNK5, KCNMB4, KCNN4, KCNQ5, KCNV1, KCTD16, KHDRBS3, KHSRP, KIF24, KIF2A, KIF3A, KIF3C, KIFC1, KL, KLC1, KLHL3, KLHL35, KLHL9, KLK7, KLRD1, KPTN, KREMEN2, KRT10, KRT15, KRT17, KRT18, KRT222, KRT25, KRT26, KRT33B, KRT6A, KRT71, KRTAP1-5, KRTAP12-1, KRTAP19-5, KRTAP4-7, KRTAP8-1, KRTCAP3, KTI12, KY, KYAT1, KYAT3, L1CAM, L1TD1, LACTB2, LALBA, LAMA2, LAMA3, LAMC1, LANCL2, LAPTM5, LBR, LCN10, LCN9, LDHB, LDLRAD3, LEFTY2, LELP1, LGI1, LINGO4, LIPA, LIPC, LIPG, LIPH, LIPN, LITAF, LIX1, LMAN1L, LMLN, LPCAT1, LPL, LPP, LPXN, LRCH4, LRIG1, LRIG3, LRP5, LRP6, LRRC1, LRRC26, LRRC27, LRRC30, LRRC52, LRRC58, LRRC61, LRRC8B, LRRCC1, LRRK1, LRRN3, LRWD1, LTB4R, LTBP2, LTBP4, LTC4S, LUC7L3, LY6D, LY6G5B, LY6G6F, LY6S, LYPD1, LYPD4, LYPD6B, LYPLAL1, MACC1, MACROD1, MACROH2A1, MAD2L1, MAFK, MAGEA4, MAGEB3, MAGED1, MAGEE2, MAGI2, MAGIX, MAK, MAN2B2, MANF, MAP1LC3B, MAP3K11, MAPK13, MAPK14, MAPK15, MAPKBP1, MAPRE2, MAPRE3, MAPT, MARCKSL1, MARK1, MARK2, MBD1, MBD3L1, MBNL1, MCEE, MCM3AP, MCOLN1, MCOLN2, MCOLN3, MCPH1, MCRIP1, MDC1, MDFI, MDH1, MECOM, MECP2, MED12, MED13, MED17, MED28, MED30, MEFV, MEIS3, MELK, MEN1, METTL17, METTL21A, MGAM, MGAT4C, MGRN1, MIA2, MICAL1, MICAL2, MIDN, MIIP, MIP, MKNK1, MKRN1, MKRN2, MLST8, MLXIP, MMGT1, MMP15, MMP2, MMP7, MMP9, MN1, MNAT1, MNT, MOB1A, MOB1B, MOB3A, MORF4L1, MOS, MOSPD3, MOXD1, MPPE1, MPZL1, MRAP, MRC2, MRPL15, MRPL19, MRPL22, MRPL24, MRPL32, MRPL46, MRPL48, MRPS7, MS4A10, MSH5, MSI1, MSN, MST1, MTCH1, MTF1, MTHFSD, MTO1, MTRF1, MTRR, MUC13, MUC15, MUC5B, MYBPHL, MYCBP, MYF6, MYH11, MYH14, MYL10, MYL2, MYL6, MYO1A, MYO5B, MYOCD, MYOM3, MYRIP, MYZAP, MZF1, NAA16, NAA35, NAA38, NAA40, NAE1, NAF1, NAGLU, NALF1, NALF2, NANOG, NAP1L2, NAP1L5, NAT8, NAXD, NCAM2, NCAPH2, NCKAP1L, NCKIPSD, NCOA3, NCS1, NDST2, NDUFA6, NDUFV1, NEIL2, NEU1, NEU2, NEU3, NEUROD6, NEUROG1, NF1, NF2, NFATC1, NFE2L3, NFIC, NFIL3, NFKB1, NFXL1, NGB, NGEF, NHERF1, NHERF2, NHERF4, NIBAN3, NICN1, NINJ1, NIPA2, NIPSNAP1, NKG7, NKIRAS1, NKIRAS2, NKPD1, NKX1-2, NKX3-2, NMNAT3, NOD1, NOL4, NOS2, NOS3, NOTCH3, NOTO, NPB, NPDC1, NPEPL1, NPEPPS, NPHP3, NPHS1, NPHS2, NPTN, NR1H4, NR1I3, NR2C2, NR6A1, NRARP, NRG4, NRN1L, NRSN1, NSFL1C, NSG1, NTF3, NTN1, NTSR2, NUDT17, NUMB, NUP37, NUP43, NUP50, NUP54, NWD1, NXPH4, NYX, OAF, OAT, OCIAD2, ODAD2, OGDH, OGFOD1, OGFRL1, OGN, OMP, OOEP, OPCML, OPN3, OPN5, ORC1, ORMDL1, OSBPL3, OSGIN1, OSMR, OTOP3, OTOR, OXGR1, PABIR3, PACS1, PACSIN1, PAIP1, PAK4, PAK6, PALM, PALM2AKAP2, PAN3, PAQR5, PAQR6, PARP6, PAX1, PAX6, PAX7, PAX8, PBRM1, PBX3, PCBD1, PCCB, PCDH20, PCDHA1, PCDHB16, PCDHB8, PCDHGA11, PCF11, PCGF1, PCIF1, PCM1, PCMT1, PCSK9, PCYOX1, PDCD10, PDGFRL, PDIA6, PDLIM5, PDPN, PDS5A, PDYN, PDZD9, PDZRN3, PEDS1, PEX12, PEX2, PFKM, PFN1, PGAP3, PGAP6, PGC, PGF, PGM2, PGM2L1, PHACTR3, PHACTR4, PHETA1, PHEX, PHF13, PHF2, PHF3, PHGDH, PHKG1, PHKG2, PHOSPHO2, PHPT1, PHYHD1, PI4K2A, PIGG, PIGK, PIGU, PIH1D1, PIK3IP1, PIK3R3, PIK3R5, PILRA, PIN1, PIR, PITX2, PIWIL2, PJA1, PKD2L2, PKLR, PKN1, PLA2G12A, PLA2G2C, PLA2G2E, PLA2G4B, PLAAT1, PLAC8L1, PLAG1, PLAGL2, PLAU, PLCG1, PLCG2, PLCL2, PLD1, PLD4, PLEK2, PLEKHG4, PLEKHG6, PLEKHH1, PLEKHH3, PLEKHO2, PLIN2, PLPP3, PLPP4, PLS1, PLS3, PLSCR3, PLXDC1, PLXNB1, PLXND1, PM20D2, PMP2, PNLIPRP2, PNMA2, PNMA3, PNMA8B, PODXL, PODXL2, POGLUT2, POLB, POLDIP2, POLE4, POLG, POLK, POLR1C, POLR2E, POLR3D, POR, POSTN, POTEG, POU2F2, PPA1, PPEF1, PPM1A, PPM1F, PPM1G, PPM1K, PPM1M, PPOX, PPP1R12B, PPP1R14B, PPP1R15B, PPP1R26, PPP1R3A, PPP1R3B, PPP1R7, PPP2R1B, PPP2R3A, PPP4R4, PPRC1, PPT2, PRAM1, PRDM12, PRDM15, PRDX6, PREX1, PRICKLE3, PRKAR1A, PRKCE, PRKG1, PRL, PRLR, PROC, PROS1, PRP4K, PRR18, PRR5L, PRRG3, PRRT1, PRRX1, PRRX2, PRSS35, PRSS36, PRSS48, PSCA, PSD4, PSEN1, PSIP1, PSMB11, PSMB8, PSMC5, PSMD5, PSMD6, PSORS1C2, PSPC1, PSRC1, PTBP2, PTCHD1, PTDSS1, PTGDR2, PTGER2, PTGES2, PTK2B, PTK7, PTPDC1, PTPN13, PTPN22, PTPN6, PTPRB, PTPRG, PTPRR, PTPRU, PTTG1IP, PUDP, PURA, PUS10, PVALB, PWWP3B, PYGO2, QRFP, QRFPR, QSOX1, R3HDM1, R3HDM2, RAB11A, RAB11FIP2, RAB12, RAB15, RAB26, RAB27B, RAB30, RAB3IL1, RAB40C, RAB43, RAB44, RAB8A, RAB9B, RABGAP1, RABGEF1, RAD1, RAD21L1, RAD23B, RANBP9, RAP1A, RAP1GDS1, RAP2B, RAPGEF3, RAPGEF6, RAPSN, RARRES2, RASA1, RASAL3, RASSF2, RASSF4, RASSF7, RAVER1, RAVER2, RB1, RBBP9, RBM4, RBM43, RBM44, RBM6, RBPMS, RCN1, RCVRN, RDH12, RECQL5, REEP3, REL, REPIN1, REST, RFC1, RFC3, RFX1, RFXANK, RGL2, RGR, RGS2, RHBDL1, RHBDL2, RHBDL3, RHOT2, RHPN2, RIMKLA, RIPK4, RIPPLY3, RLN3, RNF11, RNF121, RNF138, RNF150, RNF17, RNF214, RNF44, RNFT2, RNLS, RNPEP, ROBO1, ROBO2, ROR2, RORB, RPGRIP1, RPH3A, RPL10L, RPL21, RPL7A, RPRD1B, RPRD2, RPRML, RPS25, RPS27L, RPS28, RPS6KA3, RPUSD2, RRH, RRP15, RSPO2, RSPRY1, RTF1, RTTN, RUFY2, RUVBL2, RXFP3, RXRB, RXYLT1, RYK, RYR1, RYR3, S100A7A, SACK1E, SACK1H, SALL3, SAR1B, SARAF, SARDH, SART3, SATL1, SAV1, SAXO6, SCAF8, SCAMP1, SCAPER, SCARA5, SCCPDH, SCG5, SCHIP1, SCN3A, SCN8A, SCNN1G, SCP2, SCRN1, SCRN2, SCRT2, SCTR, SCYL2, SDF2, SEBOX, SEC14L4, SEC23A, SEC23B, SEC61B, SEL1L, SEL1L3, SELENBP1, SELENOI, SELP, SELPLG, SEMA3E, SEMA3F, SEMA5A, SENP1, SENP5, SENP8, SERINC2, SERP2, SERPINE3, SERPINF1, SERPING1, SERTAD2, SERTAD3, SESN1, SET, SETD3, SEZ6L2, SF3A3, SF3B2, SF3B3, SFMBT2, SFN, SFR1, SFRP2, SFT2D2, SGK2, SGK3, SGSH, SH3BP1, SH3KBP1, SH3RF2, SHB, SHC3, SHISA9, SHLD2, SHMT1, SHQ1, SIAH1, SIDT1, SIL1, SIM1, SIN3B, SIRPA, SIRT3, SIT1, SIX1, SKAP1, SKOR1, SLAMF7, SLAMF9, SLC10A3, SLC12A6, SLC13A1, SLC16A13, SLC16A14, SLC16A2, SLC16A4, SLC18A1, SLC1A1, SLC1A5, SLC22A17, SLC23A2, SLC25A21, SLC25A23, SLC25A30, SLC25A32, SLC25A34, SLC25A48, SLC26A5, SLC27A5, SLC2A10, SLC2A12, SLC30A2, SLC30A3, SLC30A8, SLC32A1, SLC33A1, SLC35A3, SLC35D1, SLC35E3, SLC35F3, SLC35F4, SLC35H1, SLC38A3, SLC39A4, SLC39A8, SLC41A1, SLC45A2, SLC45A4, SLC47A1, SLC4A1AP, SLC4A8, SLC4A9, SLC5A5, SLC5A7, SLC60A1, SLC66A2, SLC6A14, SLC6A7, SLC7A14, SLC9A2, SLC9D1, SLCO1C1, SLFN12, SLIT3, SLITRK1, SLX1B, SMG5, SMG7, SMPD4, SMPDL3A, SMURF1, SMYD4, SNAPC4, SNIP1, SNRPB2, SNRPD3, SNX18, SNX25, SNX4, SNX7, SNX9, SOBP, SOCS5, SOCS6, SOHLH2, SON, SORL1, SOST, SOWAHD, SOX15, SOX17, SOX21, SP5, SP9, SPA17, SPACA1, SPAG17, SPAM1, SPARCL1, SPATA21, SPEF2, SPHK1, SPIN1, SPINK13, SPINK6, SPON1, SPRR1B, SPSB4, SPTY2D1, SRD5A2, SRMS, SRPK1, SRPK2, SRPRB, SRRM4, SS18, SSBP3, SSH1, SSH2, ST14, ST3GAL6, ST6GAL2, ST6GALNAC1, ST8SIA6, STAM2, STARD3NL, STAT6, STC2, STEAP2, STIL, STK32C, STK35, STK38L, STMN1, STMN3, STMN4, STON1, STRN4, STX19, STX1B, STXBP2, SUCLG1, SUCNR1, SULT2A1, SVOPL, SWAP70, SYCE1L, SYCE3, SYK, SYNC, SYNE2, SYNJ1, SYT14, SYT15, SYT4, TAAR9, TAC4, TADA1, TADA2A, TADA3, TAF3, TAF4B, TAFA2, TAFA3, TAOK3, TAP1, TAPBP, TAX1BP3, TBC1D17, TBC1D7, TBK1, TBPL1, TBX20, TBX5, TBX6, TCEA2, TCEAL8, TCERG1, TCF20, TCF7L1, TCHHL1, TCHP, TDRD5, TEAD3, TECTA, TECTB, TEF, TEKT5, TEN1, TENT4A, TERB1, TESK1, TEX15, TFAP2E, TFCP2L1, TFDP1, TFDP2, TFPI, TFR2, TGDS, TGFBR2, THAP12, THBS2, THBS4, THRB, THSD7A, THYN1, TIAL1, TIFAB, TIMM13, TIMP1, TIPRL, TIRAP, TLE4, TLK2, TLX3, TM4SF4, TM4SF5, TMED3, TMED5, TMED7, TMED9, TMEM106B, TMEM115, TMEM120B, TMEM129, TMEM143, TMEM167B, TMEM201, TMEM207, TMEM239, TMEM242, TMEM44, TMEM50B, TMEM51, TMEM68, TMEM69, TMEM71, TMEM72, TMEM79, TMEM80, TMEM88, TMEM89, TMEM8B, TMOD2, TMOD3, TMPRSS13, TMPRSS2, TMX1, TNFAIP1, TNFRSF12A, TNFRSF14, TNFRSF18, TNFSF14, TNFSF15, TNFSF8, TNIP3, TNK1, TNN, TNP2, TOLLIP, TOMM20L, TOMM40L, TOP1, TOP1MT, TP53, TPR, TPRG1L, TRAK1, TRAK2, TRANK1, TRAPPC2, TRAPPC6B, TREM1, TREM2, TRHDE, TRIM10, TRIM13, TRIM14, TRIM15, TRIM17, TRIM3, TRIM37, TRIM54, TRIM55, TRIM59, TRIM67, TRMU, TRNT1, TRPC5, TRPM2, TRPM8, TRPV1, TRPV6, TSC22D2, TSGA13, TSHB, TSLIG3B, TSNAX, TSPAN1, TSPAN14, TSSK3, TSTD1, TTC1, TTC13, TTC22, TTC29, TTC36, TTC8, TTC9, TTC9B, TTF2, TTR, TUBA1A, TUBA4A, TUBGCP5, TYROBP, UAP1L1, UBAC2, UBC, UBE2C, UBE2F, UBE2J1, UBE2L6, UBE2Q1, UBE3A, UBL7, UBLCP1, UBR2, UBXN11, UBXN8, UCKL1, UCP2, UFC1, UGGT2, UMOD, UNC119, UNC45B, UNC80, UPB1, UPF1, UROD, USH2A, USP25, USP31, USP4, USP48, USP49, UTP20, VAMP3, VASN, VAV2, VGLL3, VIPR2, VIT, VLDLR, VPREB3, VPS26B, VPS39, VRK2, VSNL1, VSTM2B, VTI1A, VWA1, VWA2, VWDE, WDR13, WDR27, WDR70, WDR76, WDR77, WDR93, WEE2, WFDC12, WFS1, WIPF3, WIPI2, WIZ, WNT2, WNT8A, WSCD1, WWOX, XKR5, XKR6, XPC, XPO4, XTBD1, XYLT2, YAF2, YDJC, ZAP70, ZAR1, ZBBX, ZBTB25, ZBTB3, ZBTB45, ZBTB46, ZC3H11A, ZC3H12B, ZC3H12C, ZC3H7A, ZC3HAV1L, ZCCHC18, ZCCHC3, ZDHHC22, ZDHHC5, ZFAND5, ZFC3H1, ZFP2, ZFP36, ZFP92, ZFYVE1, ZFYVE26, ZFYVE27, ZIC2, ZKSCAN4, ZMAT3, ZMAT5, ZMIZ2, ZMYM3, ZMYND15, ZNF106, ZNF219, ZNF296, ZNF318, ZNF414, ZNF750, ZSCAN21, ZSWIM2, ZSWIM4, ZSWIM7, ZW10, ZXDC, ZYG11B

Column: jci-132-149473-s122.xlsx-1818_gene_list-Unnamed_1
Caption: Supplemental table 1
Genes (1453): A2M, AADAC, AAGAB, AASS, ABCA5, ABCC1, ABCC3, ABCD2, ABCD4, ABCG2, ABHD4, ACADM, ACAT1, ACBD5, ACBD7, ACER3, ACO2, ACOD1, ACOT9, ACTA2, ACVR1, ACVR2B, ACVRL1, ACY1, ADAM30, ADAMTS13, ADAMTSL3, ADAT3, ADCK2, ADCY3, ADCY5, ADCY7, ADGRV1, ADH1A, ADH7, ADHFE1, ADIPOR2, ADK, ADORA1, ADRA2C, ADSS2, AFAP1L2, AGA, AGBL3, AJAP1, AK7, AKAP3, AKR1D1, AKT1S1, ALDH1A3, ALDH1L2, ALDH2, ALDH3B1, ALDH5A1, ALDH9A1, ALDOC, ALKAL1, ALMS1, AMIGO3, AMN, AMOTL1, AMZ1, ANAPC7, ANKDD1B, ANKLE2, ANKRD42, ANKRD61, ANKS4B, ANP32A, ANPEP, ANXA3, ANXA5, AP3B1, AP3S2, AP4S1, APCDD1, APEX1, APOA1, APOBEC1, APOF, APOOL, APP, APPL1, ARF3, ARFGAP1, ARHGAP23, ARHGAP25, ARHGAP26, ARHGEF4, ARL2BP, ARL6IP6, ARMC8, ARR3, ARRB1, ARRDC1, ARV1, ASAP3, ASF1B, ASGR1, ASTN2, ASXL3, ATAT1, ATF3, ATG10, ATG5, ATP11B, ATP13A3, ATP2B3, ATP5F1D, ATP6V0E2, ATP6V1G3, ATP8A1, ATP8B1, ATPAF2, ATRN, ATRNL1, AURKB, AVPR2, AXL, AZI2, B4GALT1, B4GALT5, BAG1, BAIAP3, BBS9, BCKDK, BCO1, BDKRB2, BEST2, BFAR, BHLHE40, BLM, BMP1, BMPR2, BPIFB6, BRCA1, BRD1, BRD7, BRSK1, BSX, BTBD17, BTD, BTG4, BTN2A2, BTNL2, C1QL1, C1QTNF4, C1RL, C4B, CABP5, CACNA1H, CACNA2D2, CACNG7, CADM3, CALCR, CAMK2G, CAP2, CAPN12, CAPN9, CAPRIN2, CARD9, CARS1, CASP2, CASR, CBARP, CBLN3, CBX4, CC2D1A, CC2D2A, CCDC117, CCDC14, CCDC142, CCDC148, CCDC154, CCDC160, CCDC32, CCDC39, CCDC40, CCDC62, CCDC77, CCDC78, CCDC85A, CCDC88A, CCKBR, CCL2, CCL25, CCNB3, CCRL2, CD151, CD2BP2, CD302, CD38, CD3E, CD52, CD5L, CD6, CD70, CDAN1, CDC37, CDC42BPG, CDC50A, CDCA7, CDH1, CDH24, CDH26, CDH5, CDK13, CDKL2, CDKL4, CDKN2C, CDKN2D, CDNF, CDRT4, CDX2, CDYL, CEACAM16, CEBPG, CELF1, CENATAC, CEP70, CEP72, CFAP184, CGREF1, CHAF1B, CHAT, CHD3, CHD5, CHD6, CHD7, CHERP, CHMP4C, CHRNA6, CHRNB1, CHRNG, CHST4, CHSY1, CIB3, CIDEC, CIMAP1B, CIRBP, CIT, CLASP2, CLCN5, CLDN18, CLDN23, CLDN5, CLDN6, CLEC11A, CLIC3, CLIP4, CLRN1, CLRN2, CLTB, CMIP, CNGA2, CNGB1, CNGB3, CNPY3, CNTROB, COL17A1, COL18A1, COL20A1, COL22A1, COL4A2, COL4A5, COL4A6, COL6A3, CORIN, COX4I1, COX6B2, COX7A2, CPA1, CPLX2, CPNE1, CPNE7, CPOX, CPT1C, CRACR2A, CREBL2, CREG2, CRHBP, CRISPLD2, CRY1, CRYBB2, CSF2RA, CSF2RB, CSNK1D, CSNK1G3, CST3, CST6, CTH, CTNNA1, CTNNA3, CTNS, CTRL, CTSK, CUL3, CUL5, CX3CL1, CXCL3, CXXC5, CYFIP1, CYFIP2, CYLC1, CYP1A1, CYP24A1, D2HGDH, DAGLB, DCTN3, DCUN1D5, DDAH1, DDX25, DEGS1, DENND3, DENND4A, DENND4C, DENND5B, DET1, DGAT1, DGKZ, DHCR7, DHDH, DHRS4, DIDO1, DIPK1B, DLAT, DLEC1, DLX3, DMAC2L, DMGDH, DNAAF19, DNAI3, DNAJC12, DNAJC19, DNAJC2, DNAJC6, DNASE1L2, DNASE1L3, DNER, DOCK11, DOCK6, DOCK9, DPM3, DPPA2, DPT, DRD3, DRD4, DSC1, DSC3, DSE, DTL, DTX1, DUOXA2, DUSP22, DUSP26, DUSP29, DYNC2H1, E2F5, EARS2, EBPL, ECHDC2, EDN1, EDNRB, EEF1AKMT1, EEF1AKMT2, EFEMP2, EFHC2, EFNA4, EGLN2, EHBP1L1, EHD2, EIF2A, EIF3E, EIF3L, EIF4B, EIF4E, EIF4EBP1, EIF4G3, ELL2, EMID1, EML1, EMP1, ENAM, ENOX2, ENTPD5, ENTR1, ENTREP3, EPHX1, EPN1, EPN3, EPS8L1, EPX, ERAL1, ERBB4, ERCC1, ERCC5, ERG, ERGIC2, ERI2, ERP27, ERV3-1, ESR2, ETNK1, ETV1, EVC, EVI5L, EXOC4, EXT1, EYA4, F10, F2, F2RL1, F3, F5, FAAH, FABP7, FABP9, FADS1, FADS6, FAIM2, FAM149A, FAM163A, FAM170B, FAM171A2, FAM185A, FAM20C, FAM24A, FAM3A, FAM53C, FAM78B, FAM89B, FANCL, FARP1, FAT1, FBLN7, FBP1, FBXL22, FBXL4, FBXO2, FBXW8, FCGR2B, FCMR, FCRL5, FDX2, FEV, FFAR1, FGF6, FIP1L1, FLAD1, FLOT1, FLRT2, FLRT3, FMN2, FMR1NB, FNDC1, FOLR2, FOXA3, FOXB1, FOXH1, FOXP3, FOXP4, FRK, FRMD5, FRMD8, FRZB, FSCN2, FSTL3, FYRD1, FZD5, FZD6, GABRD, GABRR1, GALNS, GALNT1, GAS6, GATA6, GATAD2B, GBP5, GDAP1, GDF15, GHR, GIT1, GKN2, GLB1L, GLDC, GLDN, GLIS1, GLOD4, GLRX, GLT1D1, GLTP, GLYAT, GMDS, GMEB1, GMFG, GMPPA, GMPR2, GNB1, GNB3, GNPDA2, GOLIM4, GOLT1B, GORASP2, GPAA1, GPATCH4, GPC1, GPC2, GPHA2, GPM6B, GPR107, GPR15, GPR151, GPR160, GPR84, GRAMD1C, GRIN2C, GRIN2D, GRK4, GRM2, GRM5, GSK3B, GSTM3, GSTO1, GSTT2, GTF3C5, GTPBP2, GTSF1, GUCA2A, GUCY1A1, GULP1, GYG1, GYS1, H2AC25, H2AZ2, H3C3, HACL1, HACL2, HAPLN1, HAPLN4, HAT1, HAUS2, HCLS1, HCRT, HDAC11, HDHD2, HEBP2, HEMGN, HEPACAM, HEPACAM2, HERPUD1, HGD, HGF, HHIP, HMBOX1, HMGXB4, HNRNPL, HOXA3, HOXA4, HOXC5, HOXC9, HOXD9, HPN, HSF5, HSPB7, HSPBP1, HTATIP2, HTR1B, HTR3A, HTRA2, HYAL4, ICA1, ICA1L, ICAM5, IDH3G, IDUA, IER3, IFNGR2, IFT46, IGDCC3, IGF1R, IGFBPL1, IGFN1, IGSF3, IGSF8, IL10RB, IL17A, IL22, IL2RA, IL2RB, INPPL1, INSR, INTS11, INTS12, INTS5, INTS7, IPO13, IPO7, IREB2, ISLR, ITFG1, ITGA3, ITGA5, ITIH5, ITM2B, ITPKB, JAG2, JKAMP, JMJD4, JRK, KANSL1, KAT2A, KATNAL2, KBTBD13, KBTBD7, KCNA10, KCNA3, KCNG3, KCNH6, KCNIP1, KCNJ6, KCNJ9, KCNK10, KCNK4, KCNK5, KCNMB4, KCNQ5, KCNV1, KHDRBS3, KIF24, KIF2A, KIF3A, KL, KLC1, KLHL3, KLHL35, KLHL9, KLRD1, KPTN, KREMEN2, KRT15, KRT18, KRT33B, KRT6A, KRTAP1-5, KRTAP12-1, KRTAP19-5, KRTAP4-7, KRTAP8-1, KRTCAP3, KTI12, KYAT1, KYAT3, L1TD1, LACTB2, LAMA2, LAMA3, LAMC1, LANCL2, LBR, LCN10, LCN9, LDLRAD3, LEFTY2, LELP1, LGI1, LINGO4, LIPC, LIPG, LIPH, LITAF, LIX1, LMAN1L, LMLN, LPCAT1, LPP, LPXN, LRCH4, LRIG1, LRIG3, LRP5, LRRC1, LRRC26, LRRC30, LRRC52, LRRC58, LRRC61, LRRC8B, LRRCC1, LRRN3, LTB4R, LTBP2, LTBP4, LTC4S, LY6D, LY6G5B, LY6G6F, LYPD4, LYPLAL1, MACC1, MACROD1, MACROH2A1, MAD2L1, MAFK, MAGED1, MAGI2, MAGIX, MAK, MAN2B2, MAP3K11, MAPK13, MAPK15, MAPRE2, MAPRE3, MAPT, MARK1, MARK2, MBD1, MBD3L1, MBNL1, MCEE, MCM3AP, MCOLN1, MCOLN2, MCOLN3, MCPH1, MCRIP1, MDC1, MDH1, MECOM, MED12, MED17, MED28, MED30, MEFV, MEIS3, MELK, MEN1, METTL17, METTL21A, MGAM, MGAT4C, MGRN1, MIA2, MICAL1, MIIP, MIP, MKNK1, MKRN2, MMP15, MMP2, MMP9, MN1, MNAT1, MOB1A, MORF4L1, MOS, MOSPD3, MOXD1, MPPE1, MPZL1, MRAP, MRC2, MRPL15, MRPL19, MRPL22, MRPL24, MRPL32, MRPL46, MRPL48, MRPS7, MS4A10, MSH5, MSN, MST1, MTCH1, MTHFSD, MTO1, MTRF1, MTRR, MUC15, MUC5B, MYCBP, MYF6, MYH11, MYH14, MYL10, MYL2, MYO1A, MYRIP, MZF1, NAA16, NAA35, NAA38, NAF1, NAGLU, NALF1, NANOG, NAP1L2, NAP1L5, NAT8, NAXD, NCAM2, NCAPH2, NCKAP1L, NCKIPSD, NCOA3, NCS1, NDST2, NDUFV1, NEIL2, NEU1, NEU2, NEU3, NEUROD6, NF1, NFATC1, NFE2L3, NFIL3, NFKB1, NFXL1, NGEF, NHERF1, NHERF2, NHERF4, NIBAN3, NICN1, NIPA2, NIPSNAP1, NKG7, NKIRAS2, NKPD1, NKX1-2, NKX3-2, NMNAT3, NOD1, NOL4, NOS2, NOS3, NOTCH3, NOTO, NPB, NPDC1, NPEPPS, NPHP3, NPHS1, NPHS2, NPTN, NR1I3, NR2C2, NR6A1, NRARP, NRG4, NRN1L, NSG1, NTF3, NTN1, NTSR2, NUDT17, NUMB, NUP37, NUP50, NUP54, NXPH4, NYX, OAF, OAT, OGDH, OGFOD1, OGN, OMP, OOEP, OPCML, OPN3, OPN5, ORC1, ORMDL1, OSMR, OTOP3, PABIR3, PACSIN1, PAIP1, PALM, PALM2AKAP2, PAN3, PAQR6, PAX1, PAX6, PAX8, PBRM1, PBX3, PCBD1, PCCB, PCDH20, PCDHA1, PCDHB16, PCDHB8, PCDHGA11, PCF11, PCGF1, PCIF1, PCM1, PCMT1, PCSK9, PCYOX1, PDCD10, PDGFRL, PDPN, PDYN, PEX12, PFN1, PGAP6, PGC, PGM2, PGM2L1, PHACTR3, PHACTR4, PHETA1, PHF13, PHF2, PHF3, PHGDH, PIGG, PIGK, PIGU, PIH1D1, PIK3R5, PILRA, PITX2, PJA1, PKLR, PKN1, PLA2G2C, PLAAT1, PLAC8L1, PLAG1, PLAGL2, PLAU, PLCG2, PLCL2, PLD4, PLEK2, PLEKHG4, PLEKHG6, PLEKHO2, PLIN2, PLPP4, PLS1, PLS3, PLSCR3, PLXDC1, PLXNB1, PMP2, PNMA2, PNMA3, PNMA8B, PODXL2, POGLUT2, POLB, POLDIP2, POLG, POLR1C, POLR2E, POLR3D, POR, POTEG, POU2F2, PPA1, PPEF1, PPM1A, PPM1F, PPM1K, PPM1M, PPOX, PPP1R12B, PPP1R14B, PPP1R15B, PPP1R26, PPP1R3B, PPP1R7, PPP2R3A, PPP4R4, PRAM1, PRDM12, PRDM15, PRDX6, PREX1, PRKAR1A, PRKCE, PRKG1, PRL, PRLR, PROC, PROS1, PRP4K, PRR18, PRRT1, PRSS48, PSCA, PSEN1, PSIP1, PSMB11, PSMB8, PSMD5, PSMD6, PSORS1C2, PSRC1, PTDSS1, PTGDR2, PTGER2, PTK2B, PTK7, PTPN13, PTPN22, PTPRB, PTPRG, PTPRR, PTTG1IP, PUDP, PUS10, PVALB, PYGO2, QRFP, QRFPR, QSOX1, R3HDM1, R3HDM2, RAB11FIP2, RAB26, RAB27B, RAB30, RAB40C, RAB43, RAB44, RAB9B, RAD1, RAD21L1, RAD23B, RANBP9, RAP1A, RAP2B, RAPGEF3, RAPSN, RARRES2, RASA1, RASAL3, RASSF4, RAVER1, RAVER2, RB1, RBBP9, RBM43, RBM44, RBPMS, RCVRN, RDH12, RECQL5, REEP3, REPIN1, RFC1, RFC3, RGL2, RGR, RGS2, RHBDL1, RHBDL3, RHOT2, RHPN2, RIMKLA, RIPPLY3, RLN3, RNF11, RNF121, RNF138, RNF150, RNF214, RNFT2, RNLS, ROBO1, ROBO2, ROR2, RPH3A, RPL10L, RPL21, RPL7A, RPRD2, RPS25, RPS28, RPS6KA3, RSPRY1, RTF1, RTTN, RXFP3, RXRB, RXYLT1, RYK, RYR1, RYR3, S100A7A, SACK1H, SALL3, SAR1B, SARAF, SARDH, SATL1, SAV1, SAXO6, SCAF8, SCAMP1, SCAPER, SCCPDH, SCN8A, SCNN1G, SCRN1, SCRN2, SCRT2, SEBOX, SEC23A, SEC23B, SEC61B, SEL1L, SEL1L3, SELENBP1, SELP, SELPLG, SEMA3F, SEMA5A, SENP1, SENP5, SENP8, SERP2, SERPINF1, SERPING1, SERTAD3, SESN1, SET, SEZ6L2, SF3A3, SF3B2, SF3B3, SFMBT2, SFN, SFRP2, SFT2D2, SGK2, SGK3, SH3BP1, SH3KBP1, SH3RF2, SHC3, SHISA9, SHLD2, SIDT1, SIM1, SIN3B, SIRT3, SIX1, SKAP1, SKOR1, SLAMF9, SLC12A6, SLC13A1, SLC16A13, SLC16A14, SLC16A2, SLC16A4, SLC18A1, SLC1A1, SLC1A5, SLC22A17, SLC23A2, SLC25A23, SLC25A30, SLC25A48, SLC26A5, SLC27A5, SLC2A10, SLC30A2, SLC30A3, SLC30A8, SLC32A1, SLC33A1, SLC35A3, SLC35D1, SLC35E3, SLC35F4, SLC35H1, SLC38A3, SLC39A4, SLC39A8, SLC41A1, SLC45A4, SLC47A1, SLC4A8, SLC5A5, SLC5A7, SLC60A1, SLC6A14, SLC6A7, SLC7A14, SLC9A2, SLC9D1, SLCO1C1, SLITRK1, SLX1B, SMG5, SMG7, SMPD4, SMURF1, SNAPC4, SNRPB2, SNRPD3, SNX18, SNX25, SNX7, SNX9, SOBP, SOCS6, SOHLH2, SON, SORL1, SOX17, SOX21, SP5, SP9, SPA17, SPACA1, SPAG17, SPAM1, SPARCL1, SPEF2, SPHK1, SPIN1, SPINK13, SPSB4, SPTY2D1, SRD5A2, SRMS, SRPK1, SRPK2, SRRM4, ST14, ST3GAL6, ST6GAL2, ST8SIA6, STAM2, STAT6, STC2, STK32C, STK38L, STMN1, STMN3, STMN4, STRN4, STX19, STXBP2, SUCNR1, SWAP70, SYCE3, SYK, SYNC, SYNE2, SYNJ1, SYT14, SYT15, TAAR9, TAC4, TADA2A, TADA3, TAF3, TAF4B, TAFA2, TAFA3, TAP1, TAPBP, TAX1BP3, TBC1D17, TBC1D7, TBK1, TBPL1, TBX20, TBX5, TBX6, TCEA2, TCEAL8, TCF7L1, TECTA, TECTB, TEKT5, TEX15, TFAP2E, TFCP2L1, TFDP1, TFDP2, TFPI, TFR2, TGFBR2, THAP12, THBS2, THBS4, THYN1, TIAL1, TIFAB, TIPRL, TIRAP, TLK2, TLX3, TM4SF4, TM4SF5, TMED3, TMED7, TMED9, TMEM120B, TMEM129, TMEM167B, TMEM201, TMEM239, TMEM242, TMEM51, TMEM68, TMEM69, TMEM72, TMEM79, TMEM80, TMEM89, TMEM8B, TMOD2, TMPRSS13, TMX1, TNFRSF12A, TNFRSF14, TNFRSF18, TNFSF15, TNFSF8, TNK1, TNP2, TOLLIP, TOP1MT, TP53, TPRG1L, TRAK1, TRAK2, TRANK1, TRAPPC2, TRAPPC6B, TREM1, TREM2, TRIM13, TRIM14, TRIM15, TRIM17, TRIM54, TRIM55, TRMU, TRNT1, TRPC5, TRPM2, TRPM8, TSC22D2, TSLIG3B, TSPAN1, TSPAN14, TSSK3, TTC1, TTC13, TTC36, TTC9, TTC9B, TTF2, TTR, TUBA1A, TUBA4A, TUBGCP5, TYROBP, UAP1L1, UBAC2, UBC, UBE2C, UBE2F, UBE2Q1, UBL7, UBLCP1, UBR2, UBXN8, UCKL1, UFC1, UMOD, UNC119, UNC45B, UNC80, UPF1, USH2A, USP25, USP31, USP4, USP48, USP49, UTP20, VAMP3, VASN, VIPR2, VIT, VLDLR, VRK2, VSTM2B, VTI1A, VWA1, VWA2, VWDE, WDR27, WDR70, WDR76, WDR77, WDR93, WEE2, WFDC12, WFS1, WIPI2, WNT8A, WSCD1, WWOX, XKR5, XKR6, XPC, YAF2, YDJC, ZAR1, ZBBX, ZBTB25, ZBTB45, ZBTB46, ZC3H11A, ZC3H12C, ZC3H7A, ZCCHC18, ZDHHC5, ZFAND5, ZFC3H1, ZFP2, ZFP36, ZFP92, ZFYVE26, ZFYVE27, ZMAT3, ZMIZ2, ZMYM3, ZMYND15, ZNF296, ZNF318, ZNF414, ZNF750, ZSWIM2, ZW10, ZXDC
